Paper: PMC6649814
Gene lists read by software from the paper's tables and supplementary files (Rummagene). Names were converted to human gene symbols, whatever the organism studied; row order is not kept.

Column: gkz546.nxml--Gene_symbol
Caption: Of the 59**3**  Top 10 alteration promoting genes unlisted in cancer gene cataloguesZC3H13ZNRF3GRM5USP28MICU3CNOT1ZNF14MAP2K7LSM11ATAD2
Genes (10): MICU3 GRM5 ATAD2 ZNRF3 USP28 MAP2K7 ZC3H13 CNOT1 LSM11 ZNF14
